Paper: PMC4948753
Source: Rummagene, which extracts columns of genes from supplementary tables. Genes are given as human symbols even where the study used another organism, and not in the table's order.

Column: v1.xml-Table_1-Gene_symbol
Genes (16): ACKR3, APH1B, CA9, CYP4V2, DNM3, IL11RA, LPXN, MMP16, NRIP3, OAS1, PDE5A, SRMS, TARP, TXNRD1, UGT1A1, WNK3

Column: v1.xml-Table_2-Gene_name
Genes (5): DNM3, IL11RA, OAS1, PDE5A, UGT1A1

Column: v1.xml-Table_4-Unnamed_0
Genes (8): ARHGDIB, BRMS1, CASP8, CD44, CDH2, MAP2K4, MAPK14, PEBP1
